Paper: PMC10762782
Gene lists read by software from the paper's tables and supplementary files (Rummagene). Names were converted to human gene symbols, whatever the organism studied; row order is not kept.

Column: fnut-10-1305833.nxml--Unnamed_0
Genes (6): CCL20 IL10 IL13 IL33 IL6 TSLP
